Source: Rummagene, which extracts columns of genes from supplementary tables. Genes are given as human symbols even where the study used another organism, and not in the table's order.

Genes (8): AMH CLDN4 HAMP PLXNB3 PYCR1 SEMA3A TEK UCN
Column: ijms-26-04953.nxml-Table_1-Gene_Name

Paper: PMC12112471
